Paper: PMC9224119
Gene lists read by software from the paper's tables and supplementary files (Rummagene). Names were converted to human gene symbols, whatever the organism studied; row order is not kept.

Column: ijms-23-06539.nxml--Receptor
Caption: pro- or anti-tumoral effects in the context of each cancer type is summarized in **Table 1**  Pro- or anti-tumoral effects mediated by TLRsTLRsTLR2TLR2/6TLR2/4TLR3TLR4TLR7TLR7, TLR8TLR9TLR5TLR7/8
Genes (6): TLR2, TLR3, TLR4, TLR5, TLR7, TLR9
